Paper: PMC12255719
Source: Rummagene, which extracts columns of genes from supplementary tables. Genes are given as human symbols even where the study used another organism, and not in the table's order.

Column: 41419_2025_Article_7832.nxml-Table_2-TF
Genes (23): ATF4, CREB1, DACH1, DDIT3, FOXO1, HNF1B, ID1, IRF1, JUNB, LMO2, MAF, MECOM, MEOX2, MSX1, MYOCD, NFKB1, NKX2-5, PAX9, RUNX2, TFEB, TWIST1, VEZF1, YY1
